Paper: PMC7137539
Gene lists read by software from the paper's tables and supplementary files (Rummagene). Names were converted to human gene symbols, whatever the organism studied; row order is not kept.

Column: parasite-27-22.nxml--Cross
Caption: female Ae. aegypti that were pre-exposed to male Ae. albopictus had not been inseminated (**Table 1**)  Experimental design of the interspecific-conspecific treatmentsC1C2C3C4C5C6C7C8
Genes (6): C5 C6 C2 C7 C3 C4A
